Source: Rummagene, which extracts columns of genes from supplementary tables. Genes are given as human symbols even where the study used another organism, and not in the table's order.

Genes (5): CEBPE, ESPL1, PAM, UTP4, ZFAT
Column: v1.xml-Table_1-Gene_Name

Paper: PMC7461696
